Gene lists read by software from the paper's tables and supplementary files (Rummagene). Names were converted to human gene symbols, whatever the organism studied; row order is not kept.

Genes (9): MAMLD1, ATP5PF, F5, F8, F10, F2, F7, F9, F12
Column: fneur-12-757518.nxml--Unnamed_0
Caption: The electrophysiological findings of 16 patients are summarized in **Table 2**  The electrophysiological findings of MFN2 pedigrees in our cohortF1F2F4F5F6F7F8F9F10F12F14F16F17F18F19F20

Paper: PMC8548668
